Paper: PMC3016278
Source: Rummagene, which extracts columns of genes from supplementary tables. Genes are given as human symbols even where the study used another organism, and not in the table's order.

Column: 1756-9966-29-163.nxml--Antigens
Caption: MSCs. HPB-AML-I expressed CD29, CD44, CD55, CD59, and CD73, but no cell-surface expression of CD**1**  Cell-surface antigen expression in HPB-AML-I and other MSCsCD14CD19CD29CD34CD44CD45CD55CD59CD73CD90CD105CD117HLA-DR
Genes (11): CD19 PTPRC NT5E KIT CD44 CD14 CD59 CD55 ITGB1 THY1 CD34
